Paper: PMC7229159 (part 1 of 5)
Source: Rummagene, which extracts columns of genes from supplementary tables. Genes are given as human symbols even where the study used another organism, and not in the table's order.

Column: 41467_2020_16225_MOESM4_ESM.xlsx-Refseq_gene_name-Supplementary_Data_1_Gene_list_of_clusters_before_grafting; 41467_2020_16225_MOESM4_ESM.xlsx-Ensembl_gene_ID-Yellow_cluster
Caption: Supplementary Data 1
Genes (48): ARHGAP5, ASCL1, BCL11A, CCN1, CCN2, CXCR4, EDNRB, ERBB4, FAT3, FGFR3, FUS, H1-3, HELLS, HES5, HEY1, ID4, ITGB8, JAG1, JUN, JUND, LHFPL6, LIMCH1, LYPD1, MPDZ, NELL2, NES, NFIA, NFIB, NOTCH1, NTN1, PEA15, PLOD2, PSD3, PTAR1, PTPRZ1, QKI, RFX4, RHOB, RPS4Y1, SETBP1, SOX9, SRGAP3, TRIM2, TTYH1, VEPH1, WNT5A, ZEB2, ZFP36L2

Column: 41467_2020_16225_MOESM4_ESM.xlsx-Refseq_gene_name-Unnamed_1
Caption: Supplementary Data 1
Genes (133): AAK1, ACOT7, ACVR2A, ADGRG1, AKAP6, ANK2, ANK3, ANKRD36, APC, APLP1, ARHGAP21, ASNS, ATP1B1, ATP9A, AUTS2, BASP1, BCL11A, BSCL2, CACNA2D1, CADPS, CCDC88A, CD200, CELF4, CEP170, CLASP2, CRMP1, CSRNP3, CTNNA2, CXCR4, DCX, DICER1, DNM1L, DPYSL3, DPYSL5, EBF3, ELAVL2, ELAVL3, ELAVL4, EPB41, EPC1, ERC2, EVL, FAM117B, FAM171B, FAT3, FOXP2, FXYD7, GAP43, GDAP1L1, GNAO1, GNG3, GPR85, GSK3B, H2BC21, HDGFL3, INA, INSR, JUND, KANTR, KIDINS220, KIF3A, KIF5A, KIF5C, KIFAP3, KLHL23, KLHL24, LCOR, MAGI2, MAP4, MAP4K4, MAPK10, NCAM1, NEDD4L, NELL2, NHLH2, NR4A2, NRN1, NSG1, NSG2, NTM, NUDT3, PANK3, PBRM1, PBX1, PBX3, PCBP4, PCSK1N, PGM2L1, PHYHIPL, PIK3R3, PKIA, POLB, PRKACB, R3HDM2, RAB3C, RGMB, RHOB, RND3, ROBO1, RPS4Y1, RTN1, RUFY2, RUFY3, RUNX1T1, SCG3, SCHIP1, SCN3A, SEZ6L2, SKIDA1, SMARCAD1, SPTBN1, SRGAP3, ST7, STMN2, STRBP, SYT1, SYT11, TAGLN3, TCEAL7, TNPO1, TRIM2, TRIM36, TSPAN13, TULP4, WSB2, YWHAG, ZFHX3, ZMIZ1, ZNF117, ZNF254, ZNF451, ZNF664, ZNF91

Column: 41467_2020_16225_MOESM4_ESM.xlsx-Refseq_gene_name-Unnamed_2
Caption: Supplementary Data 1
Genes (853): AAAS, AAMDC, ABCD4, ABT1, ACAA2, ACADVL, ACAT2, ACO2, ACOT13, ACSL3, ACTL6A, ACTN1, ACYP1, ADAMTS12, ADD3, ADIPOR1, ADK, ADSL, AGTRAP, AHCY, AHCYL1, AHI1, AHSA1, AIMP2, AIP, AK2, AKIRIN1, AKR1B1, AKR7A2, ALAS1, ALDH9A1, ALDOC, ALG5, ALG8, ALYREF, AMZ2, ANAPC15, ANAPC5, ANKMY2, ANKRD40, ANLN, ANXA5, APEH, APIP, APMAP, APOO, ARHGAP17, ARHGEF39, ARL6IP6, ARMC1, ASCC3, ASF1B, ASPM, ATAD2, ATG10, ATG4B, ATP1A1, ATP6AP2, AURKA, AURKB, B3GAT3, B4GALT1, BABAM1, BARD1, BCAT2, BCL2L12, BIRC5, BLVRB, BNIP3, BOLA3, BRD7, BRI3, BRIX1, BSCL2, BTG3, BUB1, BUB1B, C12orf75, C1D, C1orf174, C1orf35, C21orf58, C22orf39, C4orf46, C5orf22, CA14, CAPN2, CASP6, CBFB, CCDC12, CCDC34, CCDC59, CCDC74A, CCDC74B, CCDC77, CCNA2, CCNB1, CCNB1IP1, CCNB2, CCNC, CCNF, CD151, CD276, CD320, CD81, CDC20, CDC23, CDC25C, CDC37, CDC7, CDCA3, CDCA4, CDCA5, CDCA7, CDCA8, CDK1, CDK2, CDK2AP2, CDK5RAP3, CDKN3, CENPC, CENPE, CENPF, CENPH, CENPK, CENPM, CENPN, CENPU, CENPW, CEP20, CEP43, CEP57, CEP70, CEP78, CEP85, CHCHD6, CHCHD7, CHEK1, CHEK2, CHTF8, CHTOP, CIT, CKAP2, CKAP4, CKAP5, CKLF, CKS1B, CLIC4, CLSPN, CMAS, CMC1, CMSS1, CMTM6, CMTM7, CNIH1, CNP, CNPY3, COASY, COL1A1, COL4A2, COLGALT1, COMMD4, COPB2, COPS3, CPSF3, CPXM1, CRABP1, CREM, CRISPLD1, CRTAP, CTNNAL1, CTSC, CYB5B, CYBA, CYREN, CYSTM1, DAP, DAP3, DBF4, DCK, DCLRE1C, DCTD, DCTPP1, DDB2, DDX39A, DEGS1, DENR, DEPDC1B, DFFA, DGCR6L, DHRS7B, DLGAP5, DNAJC3, DNAJC9, DNMT1, DNPH1, DNTTIP2, DPH3, DPM2, DRAM2, DRG1, DTL, DTYMK, DUSP6, DUT, DYNC2I2, DZIP3, EBPL, ECI1, ECI2, ECT2, EDARADD, EEF1AKMT2, EFEMP1, EFNA2, EFNA5, EIF2S1, EIF4H, ELOVL6, ELP5, ELP6, EMC3, EMC8, EMC9, EMP2, EMP3, ENOPH1, ENOSF1, ERAL1, ERBB2, ERP29, ETV1, EXOSC10, EXOSC7, EXOSC9, EZH2, EZR, FAAP20, FAM216A, FAM234A, FANCD2, FANCG, FANCI, FANCL, FASN, FAT1, FBL, FBN2, FBXO22, FBXO5, FEN1, FH, FKBP8, FLNA, FLOT2, FLRT2, FOXM1, FOXRED1, FREM1, FUCA2, G2E3, GAMT, GCA, GCHFR, GCSH, GEMIN2, GEMIN7, GGCT, GGH, GINM1, GINS1, GINS2, GJA1, GLA, GLOD4, GLRX5, GMNN, GMPS, GNAI1, GNG11, GNL2, GPAA1, GPC3, GPN3, GPSM2, GPX8, GRN, GSTZ1, GTF3C5, GTPBP4, GTSE1, GYPC, H1-3, H1-4, H1-5, H2AJ, H2AX, H3C11, HADH, HAGH, HAT1, HAUS4, HCFC1R1, HDAC1, HDAC3, HDGF, HDLBP, HEBP1, HELLS, HEXB, HILPDA, HINT2, HJURP, HMBS, HMCES, HMG20B, HMGA2, HMGCL, HMGN5, HMGXB4, HMMR, HNRNPUL1, HPF1, HPRT1, HSD17B11, HSF1, HYAL2, HYCC1, ICE2, IDH3G, IER3IP1, IFI27L1, IFI6, IFITM1, IFITM2, IFNGR2, IFT122, IFT25, IFT74, IMMT, IMP3, INTS14, IPO9, IQCB1, IQGAP3, ISCA2, ISY1, ITGB1BP1, ITGB3BP, KBTBD2, KEAP1, KIAA0586, KIAA1143, KIF11, KIF15, KIF18A, KIF20A, KIF20B, KIF22, KIF23, KIF2A, KIF2C, KIF4A, KIF4B, KLHDC3, KNL1, KNSTRN, KNTC1, KRAS, KRT8, KXD1, KYAT3, LAMP2, LBR, LCORL, LGMN, LMNB2, LRPAP1, LRR1, LRTOMT, LSM6, LTBP4, MAD2L1, MAD2L1BP, MAGOHB, MALSU1, MANBAL, MANF, MAP3K7, MASTL, MAT2A, MBD4, MBIP, MBTPS1, MCM2, MCM3, MCM6, MCM7, MCU, MCUB, MCUR1, MED29, MED30, MELK, MESD, METTL21A, METTL5, MFGE8, MGME1, MGMT, MICU1, MIS18A, MIS18BP1, MKI67, MKKS, MLH1, MLST8, MMAB, MMP2, MMS22L, MND1, MOB1A, MPI, MPST, MRC2, MRPL11, MRPL16, MRPL17, MRPL18, MRPL19, MRPL23, MRPL37, MRPL39, MRPL44, MRPL48, MRPL54, MRPL58, MRPS11, MRPS18A, MRPS22, MRPS26, MRPS33, MRPS34, MSH2, MTRFR, MTX1, MVB12A, MXD3, MYCBP, MYDGF, MYEF2, MYH9, MYL9, MZT1, NAA20, NAA50, NCAPD2, NCAPD3, NCAPG, NCAPG2, NCAPH, NCBP2AS2, NDC80, NDE1, NDUFA9, NDUFAF8, NECTIN2, NEDD1, NEK2, NEMP1, NENF, NET1, NFE2L2, NFYB, NFYC, NHLRC2, NIF3L1, NINJ1, NKAP, NMT1, NOP56, NOP58, NPAT, NQO2, NR6A1, NRBP1, NSD2, NSL1, NSMCE1, NSMCE4A, NSRP1, NSUN7, NT5C3A, NT5DC2, NTHL1, NTMT1, NUBP2, NUDT1, NUDT14, NUDT15, NUDT2, NUF2, NUP107, NUP37, NUP43, NUP54, NUP62, NUP85, NUSAP1, NXT1, OIP5, ORC6, ORMDL2, OSER1, P3H1, PAK4, PALLD, PAM, PARP2, PARPBP, PAXX, PBK, PCBD1, PCDH18, PCID2, PCLAF, PCNA, PDCD10, PDGFC, PDHA1, PDPN, PEF1, PEX19, PFKL, PHB1, PHF5A, PHGDH, PHKG2, PHTF2, PIGF, PIGT, PIH1D1, PIMREG, PIN1, PITHD1, PKIB, PLCD1, PLGRKT, PLIN2, PLIN3, PLK1, PLPBP, PLPP5, PLRG1, PLS3, PMF1, POC1B, POC5, POLD2, POLD3, POLE3, POLR2D, POLR3K, POP7, PPIE, PPIF, PPIH, PPIL1, PPIL3, PPM1G, PPME1, PPP2R1B, PPP2R5D, PPP5C, PRC1, PRCP, PRELID1, PRIM1, PRMT5, PROS1, PRPS1, PRPSAP1, PRR11, PRR13, PRSS23, PSAT1, PSMC3, PSMC3IP, PSMC5, PSMD5, PSMD9, PSME2, PSMG3, PSMG4, PSPC1, PSRC1, PTBP1, PTCD3, PTPA, PTPMT1, PTPN13, PTTG1, QPRT, RAB13, RAB34, RAB5IF, RAB8A, RABGGTA, RAD1, RAD23A, RAD51AP1, RAD51C, RAE1, RANGAP1, RANGRF, RBM12, RBM23, RBPMS, RBPMS2, RDM1, REEP3, REEP4, RER1, RFC1, RFC2, RFC3, RFC4, RFC5, RHNO1, RHOC, RMI1, RNASEH2A, RNASEH2C, RNASET2, RNF114, RNF126, RNF141, RNF26, RNF4, RP9, RPA1, RPA2, RPF1, RPL26L1, RPL39L, RPP30, RRM1, RRM2, RRP7A, RTKN2, RUVBL1, RUVBL2, S100A13, SAE1, SALL1, SAP130, SCAF4, SDC2, SDC4, SDHA, SDHAF2, SDHAF4, SEC22C, SEMA3A, SEPHS1, SERPINE2, SERPINH1, SF3A3, SF3B3, SFT2D1, SGO1, SGO2, SGTA, SHC1, SHMT2, SIGMAR1, SKA3, SKP2, SLBP, SLC20A1, SLC25A24, SLC25A37, SLC25A39, SLC29A1, SLC2A1, SLC35A4, SLC37A4, SLC39A1, SLC39A8, SLF1, SMC1A, SMC2, SMC4, SMIM19, SMPD4, SMPDL3A, SMUG1, SNAP23, SNAPC5, SNRNP25, SNRNP70, SNX17, SNX2, SNX3, SORBS3, SPA17, SPAG5, SPATA33, SPC24, SPC25, SPDL1, SRA1, SRCAP, SRP68, SRR, SRSF4, SS18, SSRP1, ST3GAL3, STIP1, STK25, STK26, STK32C, STN1, STX8, SURF4, SYAP1, SYCE1L, SYPL1, TACC3, TADA1, TAGLN2, TBC1D7, TBP, TCF3, TCF7L2, TCTN3, TENM3, TEX30, TGIF1, TGOLN2, THAP3, THOC3, TIMCC, TIMELESS, TIMM10, TIMM22, TIMM9, TK1, TLE5, TMED7, TMEM107, TMEM11, TMEM123, TMEM134, TMEM138, TMEM141, TMEM160, TMEM18, TMEM209, TMEM237, TMEM38B, TMEM60, TMEM87A, TMEM97, TMPO, TMUB1, TMX2, TOMM34, TOP1, TOP2A, TP53I13, TPM2, TPX2, TRAF7, TRAM1, TRAP1, TRAPPC2L, TRAPPC6A, TRIAP1, TRIM28, TRIM59, TRIP13, TROAP, TRPT1, TSN, TST, TSTD1, TTC32, TTC9C, TTI2, TTK, TTLL5, TTYH3, TUBB6, TUBG1, TWSG1, TXNIP, TYMS, TZMP1, UBA2, UBAC2, UBE2C, UBE2E2, UBE2F, UBE2G1, UBE2J2, UBE2S, UBE2T, UBL7, UBR7, UBXN2A, UCP2, UFD1, UFL1, UNC50, UQCC3, UQCC5, UROD, USP1, USP14, USP3, USP39, VAMP3, VAPB, VCF2, VCL, VMP1, VPS26A, VRK1, WASF2, WDR1, WDR18, WDR41, XBP1, XTBD1, YEATS4, YIF1B, ZC3H6, ZC3HAV1, ZCCHC10, ZCCHC8, ZDHHC4, ZFYVE21, ZNF511, ZNF544, ZNF682, ZNF730, ZNF93, ZNRD2, ZSWIM7, ZWILCH, ZWINT

Column: 41467_2020_16225_MOESM4_ESM.xlsx-Refseq_gene_name-Unnamed_3
Caption: Supplementary Data 1
Genes (609): AAMDC, ABCD4, ABHD14A, ABITRAM, ABLIM1, ABRACL, ABT1, ACOT13, ADA2, ADAMTS9, ADISSP, ADSS2, AGBL5, AGTRAP, AHCY, AHI1, AIMP1, AKIRIN1, AKR7A2, ALCAM, ALDH2, ALDH9A1, AMZ2, ANKRD54, ANXA2, ANXA5, ANXA7, AP2A1, AP5M1, APEH, APMAP, APRT, APTX, ARCN1, ARHGAP17, ARHGDIA, ARL16, ARL17A, ARL2BP, ASAH1, ASCC1, ATG13, ATG4B, ATIC, ATN1, ATP1B2, ATP6V0E1, ATP6V1C2, B2M, B4GALT1, B9D1, BABAM1, BAD, BBS4, BCAS4, BCAT2, BCKDK, BCL9, BDH2, BET1, BKGD, BLVRB, BMP7, BOD1, BRI3, C12orf76, C14orf119, C15orf61, C1orf122, C1orf52, C1orf54, C20orf96, C22orf39, C5orf15, C8orf33, CA14, CACUL1, CALCOCO2, CAMK2D, CBR4, CCDC25, CCNB1IP1, CCNC, CCND1, CCND2, CCNDBP1, CCNG1, CCNK, CCNL2, CD151, CD164, CD59, CDK16, CFAP126, CFAP298, CHID1, CHMP1A, CIAO1, CIAO2A, CIB1, CIMAP3, CINP, CIRSR, CLEC11A, CLPP, CLU, CMC1, CMTM6, CMTM7, CNIH1, CNN2, CNP, CNPY3, COA5, COL2A1, COL4A2, COL4A5, COL6A1, COMT, COPS2, COQ5, COTL1, COX14, CPE, CPVL, CPXM1, CRABP2, CREG1, CRISPLD1, CRTAP, CRYZL1, CTSB, CTSC, CTSD, CTSL, CYB5R3, CYBA, CYSTM1, DALRD3, DAP, DCTD, DCUN1D5, DDIT4, DDOST, DDX27, DDX50, DECR1, DEGS1, DENND1A, DGCR6L, DHRS1, DHRS7, DLD, DLK1, DMAC2, DNAJC4, DNALI1, DNPH1, DOCK10, DPCD, DPM3, DRAM2, DRC1, DRC8, DTNA, DUSP6, DYNC2LI1, DYRK4, EBPL, ECI2, EDARADD, EFEMP1, EFEMP2, EFHC1, EIF3G, EIF4E2, EIF4H, ELAVL1, ELOF1, ELOVL6, ELP5, EMC2, EMC3, EMC6, ERCC3, ERP29, ERP44, EXOSC7, EXTL2, F2R, FAAP20, FAM120B, FAM162A, FAM219B, FAM234A, FAM234B, FBLN1, FBXO7, FGFBP3, FGFR1, FKBP4, FKBP7, FKBP8, FKBP9, FLNA, FLOT2, FLRT2, FLRT3, FN1, FREM1, FSTL1, FUCA2, G6PC3, GALNT2, GALNT7, GAMT, GANAB, GATD3, GCA, GCC2, GCHFR, GGNBP2, GINM1, GJA1, GLB1, GLG1, GNG11, GNL3, GOLPH3, GORASP2, GPBP1L1, GPC3, GPRC5C, GPX7, GPX8, GRN, GRSF1, GSN, GSTK1, GSTM2, GSTO1, GULP1, H2AJ, HADHA, HADHB, HCFC1R1, HDAC1, HDDC2, HEBP1, HEPH, HEXB, HM13, HMGCL, HMGN4, HSD17B11, HSD17B12, HSF1, HYOU1, IAH1, IFI27L2, IFI6, IFITM1, IFITM2, IFITM3, IFNGR2, IFT27, IFT57, IGDCC3, IGFBP2, IQCK, IREB2, ISYNA1, ITGB1, ITM2C, ITPRID2, IWS1, JAM2, JKAMP, KDELR2, KIAA1191, KIF9, KLHDC8B, KRT18, KRT8, KXD1, KYAT3, LAGE3, LAMA5, LAMP2, LAPTM4A, LAPTM4B, LDAF1, LDB2, LGI1, LGMN, LIMD2, LITAF, LMAN1, LMAN2, LMO3, LPIN3, LRIG3, LRP2, LRPAP1, LRRC41, LSM10, LTA4H, LY6E, LYPLA1, MAF1, MAGEF1, MALSU1, MAP2K2, MCFD2, MCRIP1, MCUB, MED10, MESD, METTL17, METTL23, METTL5, MFAP1, MFGE8, MGMT, MGST1, MIEN1, MLEC, MLST8, MMP2, MORN2, MORN4, MPI, MPST, MPV17, MRC2, MRPL10, MRPL12, MRPL2, MRPL23, MRPL28, MRPL32, MRPL34, MRPL40, MRPL45, MRPL54, MRPS15, MRPS18A, MRPS26, MRPS33, MRPS7, MRTFB, MTCH1, MYADM, MYDGF, MYG1, MYO10, MYOF, MZT2A, NCBP2AS2, NCSTN, NDUFA9, NDUFAF8, NDUFS2, NECTIN2, NEK9, NENF, NIT1, NME1-NME2, NME3, NME4, NMT1, NOTCH2, NPC2, NR2C1, NR6A1, NRP1, NT5C, NT5C3B, NTPCR, NUBP2, NUCB1, NUCB2, NUDT16L1, OBSL1, OS9, OTX1, OXA1L, P3H1, P4HA1, P4HB, P4HTM, PAM, PCBD1, PCDH18, PCID2, PCYOX1, PDCD6, PDGFC, PEF1, PEX19, PEX2, PFKM, PIGS, PIGT, PKIB, PKIG, PLCD1, PLCH1, PLEKHJ1, PLIN2, PLOD1, PLS3, PLTP, PLXDC2, PNRC1, POLR2H, POR, PPCS, PPIE, PPP2R5D, PPP4C, PPT1, PPWD1, PRAF2, PRCP, PRKCSH, PRR13, PRTG, PSAT1, PSMD13, PSME2, PTBP1, PTGR1, PTPMT1, PXDN, PYM1, QDPR, QPRT, RAB13, RAB1B, RAB34, RAB3B, RABGEF1, RAD54L2, RAMP2, RARS1, RARS2, RBPMS, REEP5, RER1, RFXANK, RHOC, RIDA, RNF10, RNF114, RNF149, RNF167, RNF220, RNF4, RPL22L1, RPP25L, S100A13, SALL2, SAMM50, SCAF4, SCCPDH, SDC2, SDC4, SDF2, SDHAF3, SDHAF4, SDHD, SDK2, SEC31A, SELENOM, SERPINE2, SERPINF1, SERPING1, SERPINH1, SFT2D1, SGCE, SHARPIN, SLC16A1, SLC20A2, SLC25A1, SLC25A39, SLC2A3, SLC39A1, SLC39A8, SLC3A2, SMIM19, SMIM20, SMIM30, SMIM7, SMPDL3A, SNAPIN, SNX17, SPA17, SPAG16, SPG21, SPG7, SPINT2, SRA1, SRP54, SRPK2, SSU72, STON1, STT3B, SUMF2, SUPT5H, SURF4, SWI5, SYAP1, SYPL1, SYT4, SYVN1, TADA1, TADA3, TAF10, TAF11, TAGLN2, TCF25, TCF7L2, TCIM, TCTN1, TCTN3, TENM3, TFF3, TGIF1, TGIF2, TIMCC, TIMMDC1, TIMP1, TKT, TLE4, TM7SF2, TMA16, TMED3, TMED9, TMEM101, TMEM107, TMEM123, TMEM128, TMEM134, TMEM141, TMEM179B, TMEM205, TMEM209, TMEM216, TMEM219, TMEM223, TMEM38B, TMEM50B, TMEM68, TMUB1, TNFRSF19, TOMM34, TP53INP1, TPBG, TPM1, TPM2, TRAF4, TRAM1, TRAP1, TRAPPC11, TRAPPC6A, TRNAU1AP, TRO, TRPC4AP, TRPT1, TSC22D3, TSTD1, TTR, TUSC3, TXNDC12, TXNIP, TZMP1, UBE2E2, UBE2L6, UBE2W, UBE3B, UBL7, UFSP2, UGDH, UNC119, UNC50, UQCC3, UQCC5, UQCC6, UROD, VAMP3, VKORC1, VPS25, VRK3, WASF2, WASL, WDR1, WDR75, WWTR1, XBP1, YIF1A, YIF1B, YIPF3, ZDHHC4, ZMYM3, ZNF226, ZNF518A, ZNF580, ZSWIM7

Column: 41467_2020_16225_MOESM4_ESM.xlsx-Ensembl_gene_ID-Orange_cluster
Caption: Supplementary Data 1
Genes (126): AAK1, ACOT7, ACVR2A, ADGRG1, AKAP6, ANK2, ANK3, ANKRD36, APLP1, ARHGAP21, ASNS, ATP1B1, ATP9A, AUTS2, BASP1, BCL11A, CACNA2D1, CADPS, CCDC88A, CD200, CELF4, CEP170, CLASP2, CRMP1, CSRNP3, CTNNA2, CXCR4, DCX, DICER1, DNM1L, DPYSL3, DPYSL5, EBF3, ELAVL2, ELAVL3, ELAVL4, EPB41, EPC1, ERC2, EVL, FAM117B, FAM171B, FAT3, FOXP2, GAP43, GDAP1L1, GNAO1, GNG3, GPR85, GSK3B, H2BC21, HDGFL3, INA, INSR, JUND, KANTR, KIDINS220, KIF3A, KIF5A, KIF5C, KIFAP3, KLHL24, LCOR, MAGI2, MAP4, MAP4K4, MAPK10, NCAM1, NEDD4L, NELL2, NHLH2, NR4A2, NRN1, NSG1, NSG2, NTM, NUDT3, PANK3, PBRM1, PCBP4, PCSK1N, PGM2L1, PHYHIPL, PIK3R3, PKIA, POLB, PRKACB, RAB3C, RGMB, RHOB, RND3, ROBO1, RPS4Y1, RTN1, RUFY2, RUFY3, RUNX1T1, SCG3, SCHIP1, SCN3A, SEPTIN3, SEZ6L2, SKIDA1, SMARCAD1, SPTBN1, SRGAP3, ST7, STMN2, STRBP, SYT1, SYT11, TAGLN3, TCEAL7, TNPO1, TRIM2, TRIM36, TSPAN13, TULP4, WSB2, YWHAG, ZFHX3, ZMIZ1, ZNF254, ZNF451, ZNF664, ZNF91

Column: 41467_2020_16225_MOESM4_ESM.xlsx-Ensembl_gene_ID-Blue_cluster
Caption: Supplementary Data 1
Genes (825): AAAS, AAMDC, ABCD4, ABT1, ACAA2, ACADVL, ACAT2, ACO2, ACOT13, ACSL3, ACTL6A, ACTN1, ACYP1, ADAMTS12, ADD3, ADIPOR1, ADK, ADSL, AGTRAP, AHCY, AHCYL1, AHI1, AHSA1, AIMP2, AIP, AK2, AKIRIN1, AKR1B1, AKR7A2, ALAS1, ALDH9A1, ALDOC, ALG5, ALG8, ALYREF, AMZ2, ANAPC5, ANKMY2, ANKRD40, ANLN, ANXA5, APEH, APIP, APMAP, APOO, ARHGAP17, ARHGEF39, ARL6IP6, ARMC1, ASCC3, ASF1B, ASPM, ATAD2, ATG10, ATG4B, ATP1A1, ATP6AP2, AURKA, AURKB, B3GAT3, B4GALT1, BABAM1, BARD1, BCAT2, BCL2L12, BIRC5, BLVRB, BNIP3, BOLA3, BRD7, BRIX1, BTG3, BUB1, BUB1B, C12orf75, C1D, C1orf174, C1orf35, C21orf58, C4orf46, C5orf22, CA14, CAPN2, CASP6, CBFB, CCDC12, CCDC34, CCDC59, CCDC74A, CCDC74B, CCDC77, CCNA2, CCNB1, CCNB1IP1, CCNB2, CCNC, CCNF, CD151, CD276, CD320, CD81, CDC20, CDC23, CDC25C, CDC37, CDC7, CDCA3, CDCA4, CDCA5, CDCA7, CDCA8, CDK1, CDK2, CDK2AP2, CDK5RAP3, CDKN3, CENPC, CENPE, CENPF, CENPH, CENPK, CENPM, CENPN, CENPU, CENPW, CENPX, CEP20, CEP57, CEP70, CEP78, CEP85, CHCHD6, CHCHD7, CHEK1, CHEK2, CHTF8, CHTOP, CIT, CKAP2, CKAP4, CKAP5, CKLF, CKS1B, CLIC4, CLSPN, CMAS, CMC1, CMSS1, CMTM6, CMTM7, CNIH1, CNP, CNPY3, COASY, COL1A1, COL4A2, COLGALT1, COMMD4, COPB2, COPS3, CPSF3, CPXM1, CRABP1, CREM, CRISPLD1, CRTAP, CTNNAL1, CTSC, CYB5B, CYBA, CYREN, CYSTM1, DAP, DAP3, DBF4, DCK, DCLRE1C, DCTD, DCTPP1, DDB2, DDX39A, DEGS1, DENR, DEPDC1B, DFFA, DGCR6L, DHRS7B, DLGAP5, DNAJC3, DNMT1, DNPH1, DNTTIP2, DPH3, DPM2, DRAM2, DRG1, DTL, DTYMK, DUSP6, DUT, DYNC2I2, DZIP3, EBPL, ECI1, ECI2, ECT2, EDARADD, EFEMP1, EFNA2, EFNA5, EIF2S1, EIF4H, ELOVL6, ELP5, ELP6, EMC3, EMC8, EMC9, EMP2, EMP3, ENOPH1, ENOSF1, ERAL1, ERBB2, ERP29, ETV1, EXOSC10, EXOSC7, EXOSC9, EZH2, EZR, FAAP20, FAM216A, FANCD2, FANCG, FANCI, FANCL, FASN, FAT1, FBL, FBN2, FBXO22, FBXO5, FEN1, FH, FKBP8, FLNA, FLOT2, FLRT2, FOXM1, FOXRED1, FREM1, FUCA2, G2E3, GAMT, GCA, GCHFR, GCSH, GEMIN2, GEMIN7, GGCT, GGH, GINM1, GINS1, GINS2, GJA1, GLA, GLOD4, GLRX5, GMNN, GMPS, GNAI1, GNG11, GNL2, GPAA1, GPC3, GPN3, GPSM2, GPX8, GRN, GSTZ1, GTF3C5, GTPBP4, GTSE1, GYPC, H1-3, H1-4, H1-5, H2AJ, H2AX, HADH, HAGH, HAT1, HAUS4, HCFC1R1, HDAC1, HDAC3, HDGF, HDLBP, HEBP1, HELLS, HEXB, HILPDA, HINT2, HJURP, HMBS, HMCES, HMG20B, HMGA2, HMGCL, HMGN5, HMGXB4, HMMR, HNRNPUL1, HPF1, HPRT1, HSD17B11, HSF1, HYAL2, HYCC1, ICE2, IDH3G, IER3IP1, IFI27L1, IFI6, IFITM2, IFNGR2, IFT122, IFT25, IFT74, IMMT, INTS14, IPO9, IQCB1, IQGAP3, ISCA2, ITGB1BP1, ITGB3BP, JPT2, KBTBD2, KEAP1, KIAA0586, KIAA1143, KIF11, KIF15, KIF18A, KIF20A, KIF20B, KIF22, KIF23, KIF2A, KIF2C, KIF4A, KIF4B, KLHDC3, KNL1, KNSTRN, KNTC1, KRAS, KRT8, KXD1, KYAT3, LAMP2, LBR, LCORL, LGMN, LMNB2, LRPAP1, LRR1, LRRC51, LSM6, LTBP4, MAD2L1, MAD2L1BP, MAGOHB, MALSU1, MANBAL, MANF, MAP3K7, MASTL, MAT2A, MBD4, MBIP, MBTPS1, MCM2, MCM3, MCM6, MCM7, MCU, MCUB, MCUR1, MED29, MED30, MELK, MESD, METTL21A, METTL5, MGME1, MGMT, MIS18A, MIS18BP1, MKI67, MKKS, MLH1, MLST8, MMAB, MMP2, MMS22L, MND1, MOB1A, MPI, MPST, MRC2, MRPL11, MRPL16, MRPL17, MRPL18, MRPL19, MRPL23, MRPL37, MRPL39, MRPL44, MRPL48, MRPL54, MRPL58, MRPS11, MRPS18A, MRPS22, MRPS26, MRPS33, MRPS34, MSH2, MTRFR, MTX1, MVB12A, MXD3, MYDGF, MYEF2, MYH9, MYL9, MZT1, NAA20, NAA50, NCAPD2, NCAPD3, NCAPG, NCAPG2, NCAPH, NCBP2AS2, NDC80, NDE1, NDUFAF8, NECTIN2, NEDD1, NEK2, NEMP1, NENF, NET1, NFE2L2, NFYB, NFYC, NHLRC2, NIF3L1, NINJ1, NKAP, NMT1, NOP56, NOP58, NPAT, NQO2, NR6A1, NRBP1, NSD2, NSL1, NSMCE1, NSMCE4A, NSRP1, NSUN7, NT5C3A, NT5DC2, NTHL1, NTMT1, NUBP2, NUDT1, NUDT14, NUDT15, NUDT2, NUF2, NUP107, NUP37, NUP43, NUP54, NUP62, NUP85, NUSAP1, NXT1, OIP5, ORC6, ORMDL2, OSER1, P3H1, PAK4, PALLD, PAM, PARP2, PARPBP, PAXX, PBK, PCBD1, PCDH18, PCID2, PCLAF, PCNA, PDCD10, PDGFC, PDHA1, PDPN, PEF1, PEX19, PFKL, PHB1, PHF5A, PHGDH, PHKG2, PHTF2, PIGF, PIGT, PIH1D1, PIMREG, PIN1, PITHD1, PKIB, PLCD1, PLGRKT, PLIN2, PLIN3, PLK1, PLPBP, PLPP5, PLRG1, PLS3, POC1B, POC5, POLD2, POLD3, POLE3, POLR2D, POLR3K, POP7, PPIE, PPIF, PPIH, PPIL1, PPIL3, PPM1G, PPME1, PPP2R1B, PPP2R5D, PPP5C, PRC1, PRCP, PRIM1, PRMT5, PROS1, PRPS1, PRPSAP1, PRR11, PSAT1, PSMC3, PSMC3IP, PSMC5, PSMD5, PSMD9, PSME2, PSMG3, PSMG4, PSPC1, PSRC1, PTBP1, PTCD3, PTPA, PTPMT1, PTPN13, PTTG1, QPRT, RAB13, RAB34, RAB5IF, RAB8A, RABGGTA, RAD1, RAD23A, RAD51AP1, RAD51C, RAE1, RANGAP1, RBM12, RBM23, RBPMS, RBPMS2, REEP3, REEP4, RER1, RFC1, RFC2, RFC3, RFC4, RFC5, RHNO1, RHOC, RMI1, RNASEH2A, RNASEH2C, RNASET2, RNF114, RNF126, RNF141, RNF26, RNF4, RP9, RPA1, RPA2, RPF1, RPL26L1, RPL39L, RPP30, RRM1, RRM2, RRP7A, RTKN2, RUVBL1, RUVBL2, S100A13, SAE1, SALL1, SAP130, SCAF4, SDC2, SDC4, SDHA, SDHAF4, SEC22C, SEMA3A, SEPHS1, SEPTIN10, SERPINE2, SERPINH1, SF3A3, SF3B3, SFT2D1, SGO1, SGO2, SGTA, SHC1, SHMT2, SIGMAR1, SKA3, SKP2, SLBP, SLC20A1, SLC25A37, SLC25A39, SLC29A1, SLC2A1, SLC35A4, SLC37A4, SLC39A1, SLC39A8, SLF1, SMC1A, SMC2, SMC4, SMIM19, SMPD4, SMPDL3A, SMUG1, SNAP23, SNAPC5, SNRNP25, SNRNP70, SNX17, SNX2, SNX3, SORBS3, SPA17, SPAG5, SPATA33, SPC24, SPC25, SPDL1, SRA1, SRCAP, SRP68, SRR, SRSF4, SS18, SSRP1, ST3GAL3, STIP1, STK25, STK26, STK32C, STN1, STX8, SURF4, SYAP1, SYCE1L, SYPL1, TADA1, TAGLN2, TBP, TCF3, TCF7L2, TCTN3, TENM3, TEX30, TGIF1, TGOLN2, THAP3, THOC3, TIMCC, TIMELESS, TIMM10, TIMM22, TIMM9, TK1, TLE5, TMEM107, TMEM11, TMEM123, TMEM134, TMEM138, TMEM141, TMEM160, TMEM18, TMEM209, TMEM237, TMEM38B, TMEM60, TMEM87A, TMEM97, TMPO, TMUB1, TMX2, TOMM34, TOP1, TOP2A, TP53I13, TPM2, TPX2, TRAF7, TRAM1, TRAPPC2L, TRAPPC6A, TRIAP1, TRIM28, TRIP13, TROAP, TRPT1, TSN, TST, TSTD1, TTC32, TTC9C, TTI2, TTK, TTYH3, TUBB6, TUBG1, TWSG1, TYMS, TZMP1, UBA2, UBAC2, UBE2C, UBE2E2, UBE2F, UBE2G1, UBE2J2, UBE2S, UBE2T, UBL7, UBR7, UBXN2A, UCP2, UFD1, UFL1, UNC50, UQCC3, UQCC5, UROD, USP1, USP14, USP3, USP39, VAMP3, VAPB, VCF2, VCL, VMP1, VPS26A, VRK1, WASF2, WDR1, WDR18, WDR41, XBP1, XTBD1, YEATS4, YIF1B, ZC3H6, ZC3HAV1, ZCCHC10, ZCCHC8, ZDHHC4, ZFYVE21, ZNF511, ZNF544, ZNF682, ZNF730, ZNF93, ZNRD2, ZSWIM7, ZWILCH, ZWINT

Column: 41467_2020_16225_MOESM4_ESM.xlsx-Ensembl_gene_ID-Green_cluster
Caption: Supplementary Data 1
Genes (585): AAMDC, ABCD4, ABITRAM, ABLIM1, ABRACL, ABT1, ACOT13, ADA2, ADAMTS9, ADISSP, ADSS2, AGBL5, AGTRAP, AHCY, AHI1, AIMP1, AKIRIN1, AKR7A2, ALCAM, ALDH2, ALDH9A1, AMZ2, ANXA2, ANXA5, ANXA7, AP2A1, AP5M1, APEH, APMAP, APRT, APTX, ARCN1, ARHGAP17, ARHGDIA, ARL16, ARL2BP, ASAH1, ASCC1, ATG13, ATG4B, ATIC, ATN1, ATP1B2, ATP6V0E1, ATP6V1C2, B2M, B4GALT1, B4GAT1, B9D1, BABAM1, BAD, BBS4, BCAS4, BCAT2, BCKDK, BCL9, BDH2, BET1, BLVRB, BMP7, BOD1, C12orf76, C14orf119, C15orf61, C1orf122, C1orf52, C1orf54, C20orf96, C5orf15, C8orf33, CA14, CACUL1, CALCOCO2, CAMK2D, CBR4, CCDC25, CCNB1IP1, CCNC, CCND1, CCND2, CCNDBP1, CCNG1, CCNK, CCNL2, CD151, CD164, CD59, CDK16, CFAP126, CHID1, CHMP1A, CIAO1, CIAO2A, CIB1, CIMAP3, CIRSR, CLEC11A, CLPP, CLU, CMC1, CMTM6, CMTM7, CNIH1, CNN2, CNP, CNPY3, COA5, COL2A1, COL4A2, COL4A5, COL6A1, COMT, COPS2, COQ5, COTL1, COX14, CPE, CPVL, CPXM1, CRABP2, CREG1, CRISPLD1, CRTAP, CRYZL1, CTSB, CTSC, CTSL, CYB5R3, CYBA, CYSTM1, DALRD3, DAP, DCTD, DCUN1D5, DDIT4, DDOST, DDX27, DDX50, DECR1, DEGS1, DENND1A, DGCR6L, DHRS1, DHRS7, DLD, DLK1, DMAC2, DNAJC4, DNALI1, DNPH1, DOCK10, DPCD, DPM3, DRAM2, DRC1, DTNA, DUSP6, DYNC2LI1, DYRK4, EBPL, ECI2, EDARADD, EFEMP1, EFEMP2, EFHC1, EIF3G, EIF4E2, EIF4H, ELAVL1, ELOF1, ELOVL6, ELP5, EMC2, EMC3, EMC6, ERCC3, ERP29, ERP44, EXOSC7, EXTL2, F2R, FAAP20, FAM120B, FAM162A, FAM234B, FBLN1, FBXO7, FGFBP3, FGFR1, FKBP4, FKBP7, FKBP8, FKBP9, FLNA, FLOT2, FLRT2, FLRT3, FN1, FREM1, FSTL1, FUCA2, G6PC3, GALNT2, GALNT7, GAMT, GANAB, GATD3, GCA, GCC2, GCHFR, GINM1, GJA1, GLB1, GLG1, GNG11, GNL3, GOLPH3, GORASP2, GPBP1L1, GPC3, GPRC5C, GPX7, GPX8, GRN, GRSF1, GSN, GSTK1, GSTM2, GSTO1, GULP1, H2AJ, HADHA, HADHB, HCFC1R1, HDAC1, HDDC2, HEBP1, HEPH, HEXB, HM13, HMGCL, HMGN4, HSD17B11, HSD17B12, HSF1, HYOU1, IAH1, IFI27L2, IFI6, IFITM2, IFITM3, IFNGR2, IFT27, IFT57, IGDCC3, IGFBP2, IQCK, IREB2, ISYNA1, ITGB1, ITM2C, ITPRID2, IWS1, JAM2, JKAMP, KIAA1191, KIF9, KLHDC8B, KRT18, KRT8, KXD1, KYAT3, LAGE3, LAMA5, LAMP2, LAPTM4A, LAPTM4B, LDAF1, LDB2, LGI1, LGMN, LIMD2, LITAF, LMAN1, LMAN2, LMO3, LPIN3, LRIG3, LRP2, LRPAP1, LRRC41, LSM10, LTA4H, LY6E, LYPLA1, MAF1, MAGEF1, MALSU1, MAP2K2, MARCHF5, MCFD2, MCUB, MED10, MESD, METTL17, METTL23, METTL5, MFAP1, MGMT, MGST1, MIEN1, MLEC, MLST8, MMP2, MORN2, MORN4, MPI, MPST, MPV17, MRC2, MRPL10, MRPL12, MRPL2, MRPL23, MRPL28, MRPL32, MRPL34, MRPL40, MRPL54, MRPS15, MRPS18A, MRPS26, MRPS33, MRPS7, MRTFB, MTCH1, MYADM, MYDGF, MYG1, MYO10, MYOF, MZT2A, NCBP2AS2, NCSTN, NDUFAF8, NDUFS2, NECTIN2, NEK9, NENF, NIT1, NME3, NME4, NMT1, NOTCH2, NPC2, NR2C1, NR6A1, NRP1, NT5C, NT5C3B, NTPCR, NUBP2, NUCB1, NUCB2, NUDT16L1, OBSL1, OS9, OTX1, OXA1L, P3H1, P4HA1, P4HB, P4HTM, PAM, PCBD1, PCDH18, PCID2, PCYOX1, PDCD6, PDGFC, PEF1, PEX19, PEX2, PFKM, PIGS, PIGT, PKIB, PKIG, PLCD1, PLCH1, PLEKHJ1, PLIN2, PLOD1, PLS3, PLTP, PLXDC2, PNRC1, POLR2H, POR, PPCS, PPIE, PPP2R5D, PPP4C, PPT1, PPWD1, PRAF2, PRCP, PRKCSH, PRTG, PSAT1, PSMD13, PSME2, PTBP1, PTGR1, PTPMT1, PXDN, PYM1, QARS1, QDPR, QPRT, RAB13, RAB1B, RAB34, RAB3B, RAD54L2, RAMP2, RARS1, RARS2, RBPMS, REEP5, RER1, RFXANK, RHOC, RIDA, RNF10, RNF114, RNF149, RNF167, RNF220, RNF4, RPL22L1, RPP25L, S100A13, SALL2, SAMM50, SCAF4, SCCPDH, SDC2, SDC4, SDF2, SDHAF3, SDHAF4, SDHD, SDK2, SEC31A, SELENOM, SERPINE2, SERPINF1, SERPING1, SERPINH1, SFT2D1, SGCE, SHARPIN, SLC16A1, SLC20A2, SLC25A1, SLC25A39, SLC2A3, SLC39A1, SLC39A8, SLC3A2, SMIM19, SMIM20, SMIM30, SMIM7, SMPDL3A, SNAPIN, SNX17, SPA17, SPAG16, SPG21, SPG7, SPINT2, SRA1, SRP54, SRPK2, SSU72, STON1, STT3B, SUMF2, SUPT5H, SURF4, SWI5, SYAP1, SYPL1, SYT4, SYVN1, TADA1, TADA3, TAF10, TAF11, TAGLN2, TCF25, TCF7L2, TCIM, TCTN1, TCTN3, TENM3, TFF3, TGIF1, TGIF2, TIMCC, TIMMDC1, TIMP1, TKT, TLE4, TM7SF2, TMA16, TMED3, TMED9, TMEM101, TMEM107, TMEM123, TMEM128, TMEM134, TMEM141, TMEM179B, TMEM205, TMEM209, TMEM216, TMEM219, TMEM223, TMEM38B, TMEM50B, TMEM68, TMUB1, TNFRSF19, TOMM34, TP53INP1, TPBG, TPM1, TPM2, TRAF4, TRAM1, TRAPPC11, TRAPPC6A, TRNAU1AP, TRO, TRPC4AP, TRPT1, TSC22D3, TSTD1, TTR, TUSC3, TXNDC12, TZMP1, UBE2E2, UBE2L6, UBE3B, UBL7, UFSP2, UGDH, UNC119, UNC50, UQCC3, UQCC5, UQCC6, UROD, VAMP3, VPS25, VRK3, WASF2, WASL, WDR1, WDR75, XBP1, YIF1A, YIF1B, YIPF3, ZDHHC4, ZMYM3, ZNF226, ZNF518A, ZNF580, ZSWIM7

Column: 41467_2020_16225_MOESM5_ESM.xlsx-Refseq_gene_name-Astrocyte_cluster
Caption: Supplementary Data 2
Genes (425): AASS, ABAT, ABCD3, ABHD3, ABHD4, ABR, ACAA1, ACAA2, ACLY, ACO2, ADAM9, ADCY2, ADCYAP1R1, AEBP2, AFF3, AKAP6, AKR7A2, ALDH5A1, ALG13, ANK2, ANKFN1, ANKFY1, ANKRD12, ANKUB1, ANXA1, APC, APEH, APOC1, APPL2, AQP4, ARC, ARHGAP12, ARHGEF26, ARHGEF4, ARID1A, ARID4A, ASRGL1, ASTN1, ATF7, ATP6V1C1, ATXN2, AUTS2, AVL9, B3GAT2, BBOF1, BBOX1, BCAN, BDH2, BLTP1, BMP7, BMPR1B, BNIP3, BRAT1, BRD3OS, BROX, BTBD17, C12orf76, C14orf132, C3orf70, CACUL1, CAMK2G, CARMIL1, CBS, CCDC28B, CD82, CDK17, CDK2AP1, CELF2, CEP126, CEP78, CFAP126, CFAP90, CHD1, CIMAP3, CKAP5, CLCN3, CNDP2, CNRIP1, CNTN1, COA5, CPEB4, CPNE5, CPXM2, CSDC2, CSNK1E, CSPG5, DAAM2, DAPK1, DCLK1, DCLK2, DDAH1, DENND1A, DGLUCY, DIPK1A, DNER, DOCK7, DOK5, DPP8, DRC9, DTX4, DZIP3, ECM2, ECRG4, EDNRB, EFEMP1, EFTUD2, EGLN3, ELMO2, ELOVL2, EMC2, ENAH, ENKUR, ENOPH1, EPS15, ERBB2, EVA1C, EXD2, F3, FABP7, FAM120C, FAM168A, FAT3, FBXO2, FGF1, FIBIN, FLNC, FOXK1, FOXP2, FRMD3, FRMPD2, FUT9, FZD3, GABBR2, GALC, GAN, GASK1B, GATM, GCSH, GDPD2, GFAP, GGCT, GJA1, GLIS3, GLUD2, GNAO1, GORASP1, GPC4, GPR37L1, GPRC5C, GPT2, GRAMD2B, GRIA1, GRM3, GSTM3, GTF2F2, HDHD2, HEPACAM, HES1, HEY2, HOPX, HSDL2, HTRA1, HYDIN, ID1, ID2, ID4, IFI27L1, IFT43, IFT88, IGDCC4, IGFBP2, IGFBP7, IGSF1, INPP4B, IQCK, ISCA2, ITGA6, ITGAE, ITPKB, ITPRID2, ITSN1, IVD, JAM2, KCNE5, KCNN3, KIF1A, KIF5C, KIFBP, LAMP1, LAMTOR3, LAP3, LAPTM4B, LHPP, LIMCH1, LIMK2, LIX1, LMCD1, LMO3, LPAR1, LPIN2, LPL, LRATD2, LRP1B, LRRC3B, LRRTM2, LSAMP, LSS, LYPD1, LYRM2, MAMDC2, MAML2, MAP2, MAP3K13, MAPK1, MAPK10, MAPK8IP1, MASP1, MCC, MCUR1, MED14, MEGF10, MESD, METRN, MFHAS1, MGST1, MIDN, MMD2, MOB1B, MOCS2, MOK, MT2A, MT3, MTHFD2L, MTM1, MTMR3, MTSS2, MVD, MYC, MYO10, MYORG, NADK2, NCAN, NDRG4, NDUFA7, NEK1, NEK6, NEMF, NHSL1, NIPSNAP2, NKAIN4, NLRP1, NOTCH1, NPAS3, NR2F1, NSMF, NTM, NTN1, NUDT16L1, ODF2L, OGFRL1, OPHN1, PAG1, PAICS, PAMR1, PARP1, PCDH10, PCDH9, PDE4B, PDE4DIP, PDE7B, PDLIM3, PEG10, PEX2, PFKFB3, PFKL, PFKM, PHACTR4, PHGDH, PHYHIPL, PIERCE1, PIGQ, PITPNC1, PKNOX2, PLCH1, PLEKHA5, PLOD2, PLPP3, PLSCR4, PLXDC2, PLXNB1, PLXNB2, PMM1, PNMA2, POLE4, POLR3H, PPM1K, PPP2R2B, PREX1, PRRT2, PSAT1, PSME3IP1, PTCD3, PTPRA, PTPRF, PTPRZ1, PXN, PYCR2, PYGB, RAB31, RAB4A, RAMP1, RASD1, RCAN1, RETSAT, RFTN2, RFX2, RFX3, RGL1, RGMA, RHOJ, RIDA, RIMOC1, RIN2, RNF122, RNF141, RNF213, RRAGB, RSPO2, RUBCN, S1PR1, SALL1, SALL2, SAMD8, SCARA3, SCG2, SCHIP1, SCRG1, SCRN1, SDCCAG8, SEC24B, SEC61A2, SEMA4B, SEMA6A, SEMA6D, SFXN5, SH3GL2, SH3GLB1, SIPA1L2, SKA2, SLC16A2, SLC1A2, SLC1A3, SLC1A4, SLC20A1, SLC20A2, SLC23A2, SLC35D1, SLC4A4, SLC6A11, SLC6A9, SLITRK2, SMAP1, SMIM30, SMURF2, SNN, SNRNP25, SOCS3, SORBS2, SORL1, SOX2, SPAG16, SPOCK2, SRGAP2, SRGAP3, STARD7, STON1, STON2, SULF1, SULF2, SULT1C4, SYS1, TAB2, TCF7L2, TENM3, THBS2, TIMP2, TIPARP, TLE3, TM7SF2, TMEM170A, TMEM231, TMEM47, TMEM94, TMOD2, TNC, TNIK, TNPO2, TOM1L2, TP53BP2, TRAF3IP2, TRAPPC3, TRIM2, TRIM8, TRIM9, TRPS1, TTYH2, TUB, TUBG2, UBL3, UGP2, VAMP5, VAT1L, VCAM1, VMA21, WFS1, WWP1, ZBTB33, ZC3H4, ZDHHC14, ZFAND3, ZFYVE21, ZHX1, ZMYM3, ZNF24, ZNF423

Column: 41467_2020_16225_MOESM5_ESM.xlsx-Refseq_gene_name-VLMC_cluster
Caption: Supplementary Data 2
Genes (206): ACTN4, ADGRD1, ADI1, AFAP1L2, AHR, AKAP12, ALDH1A2, AOPEP, APOL4, ARFGAP3, ARHGAP17, ARHGEF3, B4GALT1, BGN, BST2, C1S, CAVIN1, CCND1, CD248, CD276, CD46, CD83, CDH11, CEMIP2, CERCAM, CERS2, CFH, CHIC2, CHSY1, CKAP4, CLCF1, CLEC11A, CNN2, COL1A1, COL3A1, COL5A1, COL6A2, COL6A3, CPVL, CPXM1, CRABP2, CRTAP, CSRP2, CTNNAL1, CTSC, CTSK, CXADR, CXCL3, CXCL8, CXCR4, CYBRD1, CYTL1, DAP, DDR2, DHRS3, DNAJC10, DYNLT3, ECE1, EFHD1, EGR3, EMP2, EPCAM, ETV1, EXT2, FAM114A1, FBLN1, FBLN2, FBN1, FILIP1L, FLNA, FMOD, FN1, FUCA2, GADD45A, GBP1, GLIPR1, GLT8D2, GNL3, HBEGF, HLA-A, HLA-C, IBSP, ICAM1, IFITM2, IGFBP6, IGSF8, ISG20, ISLR, ITGB1, ITPRIP, JUP, KANK2, KDM2A, KLF4, LAMA4, LAMB1, LAMC1, LPAR6, LRRC17, LRRC59, LTBP4, LY6E, MDFIC, MFAP2, MGP, MMADHC, MMP2, MOB1A, MXRA8, MYH9, NET1, NOP53, NPNT, NRP1, OLFML3, OSR2, P3H1, PCDHB2, PCOLCE, PDGFC, PDGFRA, PDLIM4, PDLIM7, PIM3, PLAC9, PLAT, PLP2, PNP, PNRC2, PPP1R3B, PPRC1, PROS1, PRXL2C, PSME2, QPCT, QSOX1, RAB11FIP1, RAB13, RAB34, RAMP2, RARRES2, RBMS3, RBP1, RND3, RRBP1, RUNX1, S100A11, S100A13, S100A4, S1PR2, SCUBE2, SDC1, SELENOP, SERPINE1, SERPINF1, SHC1, SLC12A2, SLC39A14, SNRPA1, SPHK1, SPSB1, SULT1A1, SVBP, SVIL, TCIM, TFF3, TGFB2, TGIF1, THBS4, THSD4, TIAM1, TIFA, TM4SF1, TMED3, TMEM109, TMEM132C, TMEM176A, TMEM176B, TMEM178A, TMEM98, TNFAIP2, TNFAIP3, TNFRSF10B, TNFRSF12A, TNFRSF19, TNS1, TPBG, TPM2, TRIB1, TRPM3, TSKU, TSPO, TWIST1, TWSG1, TXNDC15, UAP1, UGDH, UNC5B, UQCC5, UXT, VASN, VKORC1, WDR43, WIF1, XBP1, ZNF267
